Paper: PMC11186196
Source: Rummagene, which extracts columns of genes from supplementary tables. Genes are given as human symbols even where the study used another organism, and not in the table's order.

Column: 12920_2024_1937_MOESM1_ESM.xlsx-Sheet1-symbol; 12920_2024_1937_MOESM1_ESM.xlsx-Sheet1-symbol_1; 12920_2024_1937_MOESM2_ESM.xlsx-Sheet1-MMRF_1021_1_BM_CD138po
Genes (87): PEX10, MID1, SKP1, RNF144A, UBC, UBE2M, ANAPC13, DERL1, UBE2D1, SYVN1, HERC4, SHPRH, UBE2QL1, FBXO4, BRCA1, ELOC, RING1, UBA52, UBE2D2, PCNA, RNF32, FZR1, UBE2C, UBE2J1, PIAS4, CUL7, UBE2Q2, FBXO5, PML, ANAPC1, RNF181, CBLB, CUL4A, UBE2F, UBE2H, FBXO2, STUB1, CDC20, SOCS1, PEX12, ANAPC2, UBE2B, UBB, SELENOS, SIAH1, CBL, TRIP12, UBE2Q1, HERC3, HERC1, WWP2, PIAS1, ANAPC11, UBE2E3, MDM2, PRKN, HUWE1, UBE2E2, RPS27A, PEX5, XIAP, NEDD4, BIRC6, VCP, FBXW7, UBOX5, PEX2, BTRC, UBE2G2, CDC26, PAF1, RAD18, UBE2E1, PIAS3, LEO1, TMEM129, TRIM32, PRKDC, MGRN1, SOCS3, UBE2G1, GPR37, ELOB, DET1, UBE2I, SMURF1, DZIP3
